Paper: PMC13715060
Source: Rummagene, which extracts columns of genes from supplementary tables. Genes are given as human symbols even where the study used another organism, and not in the table's order.

Column: SCI5-2026-7657843-s001.docx-4-Supplementary_Table_5_Peptides_from_immune-challenged_desert_locust_nymphs_1
Genes (5): F11, F2, F3, F5, F8
